Paper: PMC9880519 (part 5 of 9)
Gene lists read by software from the paper's tables and supplementary files (Rummagene). Names were converted to human gene symbols, whatever the organism studied; row order is not kept.

Column: PUL2-13-e12191-s003.xlsx-Sheet1-Unnamed_341
Caption: their association with complicated COVID‐19 infection. The endophenotype‐associated genes can be found in File **S3**  Supporting information  Click here for additional data file
Genes (9): CCR6 ENPP1 FIRRM NLRP2 NUMB PYROXD1 RASSF6 SERPINA1 TTR

Column: PUL2-13-e12191-s003.xlsx-Sheet1-Unnamed_342
Caption: their association with complicated COVID‐19 infection. The endophenotype‐associated genes can be found in File **S3**  Supporting information  Click here for additional data file
Genes (9): ACP1 AKR1C2 EPOR H2AC6 IK KBTBD4 SERPINA3 TNF TRAF2

Column: PUL2-13-e12191-s003.xlsx-Sheet1-Unnamed_343
Caption: their association with complicated COVID‐19 infection. The endophenotype‐associated genes can be found in File **S3**  Supporting information  Click here for additional data file
Genes (9): CCR10 EDN1 F8 KIR2DS2 MLXIPL PLXDC2 SASH3 STC2 TRAF6

Column: PUL2-13-e12191-s003.xlsx-Sheet1-Unnamed_344
Caption: their association with complicated COVID‐19 infection. The endophenotype‐associated genes can be found in File **S3**  Supporting information  Click here for additional data file
Genes (9): C4BPA CCN2 EDN2 FKBP9 IRAK3 MAP3K5 P2RY2 PEPD TRAF3

Column: PUL2-13-e12191-s003.xlsx-Sheet1-Unnamed_345
Caption: their association with complicated COVID‐19 infection. The endophenotype‐associated genes can be found in File **S3**  Supporting information  Click here for additional data file
Genes (9): ADORA2A EDN3 G6PD GAS6 HPSE MT2A PAFAH1B1 TRPS1 WWOX

Column: PUL2-13-e12191-s003.xlsx-Sheet1-Unnamed_346
Caption: their association with complicated COVID‐19 infection. The endophenotype‐associated genes can be found in File **S3**  Supporting information  Click here for additional data file
Genes (9): ADIPOR1 APOA4 C4BPB FTH1 GBE1 IL23A NQO1 PHF21A PROCR

Column: PUL2-13-e12191-s003.xlsx-Sheet1-Unnamed_347
Caption: their association with complicated COVID‐19 infection. The endophenotype‐associated genes can be found in File **S3**  Supporting information  Click here for additional data file
Genes (9): A2M CHST11 EZH2 FTL GDF10 PC REG3A SUSD1 TOMM40

Column: PUL2-13-e12191-s003.xlsx-Sheet1-Unnamed_348
Caption: their association with complicated COVID‐19 infection. The endophenotype‐associated genes can be found in File **S3**  Supporting information  Click here for additional data file
Genes (9): APOBEC3A CD226 CSMD1 FBXO15 GJA5 HPX MYEF2 PDGFB WNT2B

Column: PUL2-13-e12191-s003.xlsx-Sheet1-Unnamed_349
Caption: their association with complicated COVID‐19 infection. The endophenotype‐associated genes can be found in File **S3**  Supporting information  Click here for additional data file
Genes (9): AK4 CAV1 ERCC8 FCN2 GLS MIF MUC20 SAV1 SHMT1

Column: PUL2-13-e12191-s003.xlsx-Sheet1-Unnamed_350
Caption: their association with complicated COVID‐19 infection. The endophenotype‐associated genes can be found in File **S3**  Supporting information  Click here for additional data file
Genes (9): ARHGEF28 CAV2 ENG ERBB3 GPC1 RNF112 SHMT2 TFRC XBP1

Column: PUL2-13-e12191-s003.xlsx-Sheet1-Unnamed_351
Caption: their association with complicated COVID‐19 infection. The endophenotype‐associated genes can be found in File **S3**  Supporting information  Click here for additional data file
Genes (9): ALAD CASR CEBPA ENPEP EPHX2 ERCC3 GPNMB SH2D1A SLC39A8

Column: PUL2-13-e12191-s003.xlsx-Sheet1-Unnamed_352
Caption: their association with complicated COVID‐19 infection. The endophenotype‐associated genes can be found in File **S3**  Supporting information  Click here for additional data file
Genes (9): ALDH2 ARID5B CRK DNM2 EPHX1 GRK5 MAP2K4 RAET1G SIX2

Column: PUL2-13-e12191-s003.xlsx-Sheet1-Unnamed_353
Caption: their association with complicated COVID‐19 infection. The endophenotype‐associated genes can be found in File **S3**  Supporting information  Click here for additional data file
Genes (9): BLK CUBN CXCL10 EDN2 EPHX2 ERCC6L2 GYPC PIAS1 SATB1

Column: PUL2-13-e12191-s003.xlsx-Sheet1-Unnamed_354
Caption: their association with complicated COVID‐19 infection. The endophenotype‐associated genes can be found in File **S3**  Supporting information  Click here for additional data file
Genes (9): CCL19 CTPS1 DHFR ERBB2 HDLBP PPBP RSAD2 STOX1 XRCC3

Column: PUL2-13-e12191-s003.xlsx-Sheet1-Unnamed_355
Caption: their association with complicated COVID‐19 infection. The endophenotype‐associated genes can be found in File **S3**  Supporting information  Click here for additional data file
Genes (9): ADIPOR2 ARMH4 CCL21 CD40LG ERBB3 FPR1 HES1 SELENON SRMS

Column: PUL2-13-e12191-s003.xlsx-Sheet1-Unnamed_356
Caption: their association with complicated COVID‐19 infection. The endophenotype‐associated genes can be found in File **S3**  Supporting information  Click here for additional data file
Genes (9): CLMN COX7A2L CX3CL1 ERBB4 FUT2 HIF3A MCPH1 OGG1 SELL

Column: PUL2-13-e12191-s003.xlsx-Sheet1-Unnamed_357
Caption: their association with complicated COVID‐19 infection. The endophenotype‐associated genes can be found in File **S3**  Supporting information  Click here for additional data file
Genes (9): AIF1 AKT3 BCAN DCHS1 HIVEP2 HNF4A ORM1 PPP1R3B SYT6

Column: PUL2-13-e12191-s003.xlsx-Sheet1-Unnamed_358
Caption: their association with complicated COVID‐19 infection. The endophenotype‐associated genes can be found in File **S3**  Supporting information  Click here for additional data file
Genes (9): AMBP APC ATXN1L HLA-B PLEKHA1 PLXNA4 SLC22A5 TEC VEGFB

Column: PUL2-13-e12191-s003.xlsx-Sheet1-Unnamed_359
Caption: their association with complicated COVID‐19 infection. The endophenotype‐associated genes can be found in File **S3**  Supporting information  Click here for additional data file
Genes (9): ADNP2 AIRE HLA-E KIR2DS2 NAV2 NTN1 SOAT1 TRIM13 ZNF202

Column: PUL2-13-e12191-s003.xlsx-Sheet1-Unnamed_360
Caption: their association with complicated COVID‐19 infection. The endophenotype‐associated genes can be found in File **S3**  Supporting information  Click here for additional data file
Genes (9): AMBRA1 CCR9 EIF2AK1 HSPA4 IDH2 LRG1 RELA SOD1 THPO

Column: PUL2-13-e12191-s003.xlsx-Sheet1-Unnamed_361
Caption: their association with complicated COVID‐19 infection. The endophenotype‐associated genes can be found in File **S3**  Supporting information  Click here for additional data file
Genes (9): AR C9 IER3 IL18RAP MMP24 NLRP2 SH3BP4 SOD2 TGFB2

Column: PUL2-13-e12191-s003.xlsx-Sheet1-Unnamed_362
Caption: their association with complicated COVID‐19 infection. The endophenotype‐associated genes can be found in File **S3**  Supporting information  Click here for additional data file
Genes (9): A4GALT C1QB IGFBP3 KDR NFE2L1 SOX3 SSTR3 TGFB3 UTS2

Column: PUL2-13-e12191-s003.xlsx-Sheet1-Unnamed_363
Caption: their association with complicated COVID‐19 infection. The endophenotype‐associated genes can be found in File **S3**  Supporting information  Click here for additional data file
Genes (9): C1QA INHBE KIR3DL1 LDB3 MT3 PAPPA2 PTHLH SP1 TGFBR1

Column: PUL2-13-e12191-s003.xlsx-Sheet1-Unnamed_364
Caption: their association with complicated COVID‐19 infection. The endophenotype‐associated genes can be found in File **S3**  Supporting information  Click here for additional data file
Genes (9): BECN1 CACNA1F CDKN2A IMPDH2 ITM2A KIR3DL2 SBNO1 SPINK1 TGFBR2

Column: PUL2-13-e12191-s003.xlsx-Sheet1-Unnamed_365
Caption: their association with complicated COVID‐19 infection. The endophenotype‐associated genes can be found in File **S3**  Supporting information  Click here for additional data file
Genes (9): ALB APCS ATP5F1A CDKN2B IFNAR1 LAMB1 MLXIPL SPP1 TIMP3

Column: PUL2-13-e12191-s003.xlsx-Sheet1-Unnamed_366
Caption: their association with complicated COVID‐19 infection. The endophenotype‐associated genes can be found in File **S3**  Supporting information  Click here for additional data file
Genes (9): ADAMTS13 IFNAR2 IL6 KDM4C LEPR PDPN SPTB TFPI TLR6

Column: PUL2-13-e12191-s003.xlsx-Sheet1-Unnamed_367
Caption: their association with complicated COVID‐19 infection. The endophenotype‐associated genes can be found in File **S3**  Supporting information  Click here for additional data file
Genes (9): ACAD8 CCL26 H2BC12 LGALS3 LIMS1 NOS3 SLC6A9 TNFAIP3 TPX2

Column: PUL2-13-e12191-s003.xlsx-Sheet1-Unnamed_368
Caption: their association with complicated COVID‐19 infection. The endophenotype‐associated genes can be found in File **S3**  Supporting information  Click here for additional data file
Genes (9): C4A LOX MCM7 MMP7 PRKAA2 SEMG2 SLC11A1 SMUG1 TRIM22

Column: PUL2-13-e12191-s003.xlsx-Sheet1-Unnamed_369
Caption: their association with complicated COVID‐19 infection. The endophenotype‐associated genes can be found in File **S3**  Supporting information  Click here for additional data file
Genes (9): APOE BMP2 C4B IL4R IRF9 LOXL2 MAP3K1 NDUFB4 REN

Column: PUL2-13-e12191-s003.xlsx-Sheet1-Unnamed_370
Caption: their association with complicated COVID‐19 infection. The endophenotype‐associated genes can be found in File **S3**  Supporting information  Click here for additional data file
Genes (9): APC APOA1 CIITA KDELR1 MAFF TOMM40 TOR1A TRPS1 UBE2Z

Column: PUL2-13-e12191-s003.xlsx-Sheet1-Unnamed_371
Caption: their association with complicated COVID‐19 infection. The endophenotype‐associated genes can be found in File **S3**  Supporting information  Click here for additional data file
Genes (9): ALKBH3 CXCL8 MAGED2 MERTK PCGF2 PLSCR1 SCNN1G SLC6A2 SMAD3

Column: PUL2-13-e12191-s003.xlsx-Sheet1-Unnamed_372
Caption: their association with complicated COVID‐19 infection. The endophenotype‐associated genes can be found in File **S3**  Supporting information  Click here for additional data file
Genes (9): ARPC3 CTNNB1 CYP19A1 MC4R MMP2 REL RET UBD UHRF2

Column: PUL2-13-e12191-s003.xlsx-Sheet1-Unnamed_373
Caption: their association with complicated COVID‐19 infection. The endophenotype‐associated genes can be found in File **S3**  Supporting information  Click here for additional data file
Genes (9): ARL6IP5 ARPC2 ITGA1 MCL1 MDM2 MYH13 RELA SCNN1A SLC6A2

Column: PUL2-13-e12191-s003.xlsx-Sheet1-Unnamed_374
Caption: their association with complicated COVID‐19 infection. The endophenotype‐associated genes can be found in File **S3**  Supporting information  Click here for additional data file
Genes (9): A2M ARPC1B CXCL1 CXCL13 MT-CO1 N4BP3 REN SAA2 SMAD7

Column: PUL2-13-e12191-s003.xlsx-Sheet1-Unnamed_375
Caption: their association with complicated COVID‐19 infection. The endophenotype‐associated genes can be found in File **S3**  Supporting information  Click here for additional data file
Genes (9): CCL19 CCR7 CTSW DLX5 MBL2 MMP13 NDRG1 RFC1 TXNRD2

Column: PUL2-13-e12191-s003.xlsx-Sheet1-Unnamed_376
Caption: their association with complicated COVID‐19 infection. The endophenotype‐associated genes can be found in File **S3**  Supporting information  Click here for additional data file
Genes (9): ACTB CCL21 CENPE DHFR LCP2 LIN28A NEDD9 NPSR1 PTGIR

Column: PUL2-13-e12191-s003.xlsx-Sheet1-Unnamed_377
Caption: their association with complicated COVID‐19 infection. The endophenotype‐associated genes can be found in File **S3**  Supporting information  Click here for additional data file
Genes (9): BHMT IGF2BP2 KIR2DS4 MEAK7 NFATC4 NPFF PDZK1 PTGIS SLC5A2

Column: PUL2-13-e12191-s003.xlsx-Sheet1-Unnamed_378
Caption: their association with complicated COVID‐19 infection. The endophenotype‐associated genes can be found in File **S3**  Supporting information  Click here for additional data file
Genes (9): ACCS ARNT CD226 CXCL16 LRP1 NINJ2 PRODH SMARCD3 XRCC6

Column: PUL2-13-e12191-s003.xlsx-Sheet1-Unnamed_379
Caption: their association with complicated COVID‐19 infection. The endophenotype‐associated genes can be found in File **S3**  Supporting information  Click here for additional data file
Genes (9): BTBD10 CASP3 CXCR2 ELK3 KIDINS220 NOTCH4 PNMA2 POLR3E PTGDS

Column: PUL2-13-e12191-s003.xlsx-Sheet1-Unnamed_380
Caption: their association with complicated COVID‐19 infection. The endophenotype‐associated genes can be found in File **S3**  Supporting information  Click here for additional data file
Genes (9): DEGS1 IGF2 LDHA NFAT5 NPAS2 PER2 RNF213 SCUBE2 SHBG

Column: PUL2-13-e12191-s003.xlsx-Sheet1-Unnamed_381
Caption: their association with complicated COVID‐19 infection. The endophenotype‐associated genes can be found in File **S3**  Supporting information  Click here for additional data file
Genes (9): AGPAT2 IL3 MASP2 NPR1 PTPRD RPE65 SESN1 SLC2A1 VAX1

Column: PUL2-13-e12191-s003.xlsx-Sheet1-Unnamed_382
Caption: their association with complicated COVID‐19 infection. The endophenotype‐associated genes can be found in File **S3**  Supporting information  Click here for additional data file
Genes (9): CHUK EGF F11 KIR3DS1 NANOG OPN3 PLCD3 PTPRJ TXN

Column: PUL2-13-e12191-s003.xlsx-Sheet1-Unnamed_383
Caption: their association with complicated COVID‐19 infection. The endophenotype‐associated genes can be found in File **S3**  Supporting information  Click here for additional data file
Genes (9): AIFM1 CXCL16 DDX20 EPHB1 F3 KIR2DL1 PAM PLXNB2 SRC

Column: PUL2-13-e12191-s003.xlsx-Sheet1-Unnamed_384
Caption: their association with complicated COVID‐19 infection. The endophenotype‐associated genes can be found in File **S3**  Supporting information  Click here for additional data file
Genes (9): KIR2DL2 MS4A2 NOX5 PELI2 PLA2G15 POLG2 PRAM1 RAD51 SLC23A2

Column: PUL2-13-e12191-s003.xlsx-Sheet1-Unnamed_385
Caption: their association with complicated COVID‐19 infection. The endophenotype‐associated genes can be found in File **S3**  Supporting information  Click here for additional data file
Genes (9): ACE BCHE KIR2DL4 MACROH2A1 PGF PHACTR3 SMAD7 TKTL1 ZNF627

Column: PUL2-13-e12191-s003.xlsx-Sheet1-Unnamed_386
Caption: their association with complicated COVID‐19 infection. The endophenotype‐associated genes can be found in File **S3**  Supporting information  Click here for additional data file
Genes (9): CD63 CYCS ELN KIR2DS1 ORM2 PGM3 RRM2 SLC26A8 WT1

Column: PUL2-13-e12191-s003.xlsx-Sheet1-Unnamed_387
Caption: their association with complicated COVID‐19 infection. The endophenotype‐associated genes can be found in File **S3**  Supporting information  Click here for additional data file
Genes (9): ASPG EIF2AK2 ERCC2 IL22RA2 ITGAL MELK PHLDA1 RXRA TRIM32

Column: PUL2-13-e12191-s003.xlsx-Sheet1-Unnamed_388
Caption: their association with complicated COVID‐19 infection. The endophenotype‐associated genes can be found in File **S3**  Supporting information  Click here for additional data file
Genes (9): APOA5 ATAD5 BDNF DMPK HSPA2 PLCG2 PTH TSPY1 ZC3H12A

Column: PUL2-13-e12191-s003.xlsx-Sheet1-Unnamed_389
Caption: their association with complicated COVID‐19 infection. The endophenotype‐associated genes can be found in File **S3**  Supporting information  Click here for additional data file
Genes (9): AGO3 BCL3 CLCA1 EDNRB HLA-DRB5 HNRNPM LEP POLR3B PPARG

Column: PUL2-13-e12191-s003.xlsx-Sheet1-Unnamed_390
Caption: their association with complicated COVID‐19 infection. The endophenotype‐associated genes can be found in File **S3**  Supporting information  Click here for additional data file
Genes (9): ALK CLCN2 DLG2 GINS4 HLA-DRB3 IL33R PSAP PTGS1 ROS1

Column: PUL2-13-e12191-s003.xlsx-Sheet1-Unnamed_391
Caption: their association with complicated COVID‐19 infection. The endophenotype‐associated genes can be found in File **S3**  Supporting information  Click here for additional data file
Genes (9): ACSS2 BCR CTH DERL2 ERO1A IFITM2 IFNA1 PTPRR SERPINA3

Column: PUL2-13-e12191-s003.xlsx-Sheet1-Unnamed_392
Caption: their association with complicated COVID‐19 infection. The endophenotype‐associated genes can be found in File **S3**  Supporting information  Click here for additional data file
Genes (9): ATXN2 COL1A2 CYP3A5 IFITM3 IFNGR2 PTS RASSF2 RPRD1B SCARA3

Column: PUL2-13-e12191-s003.xlsx-Sheet1-Unnamed_393
Caption: their association with complicated COVID‐19 infection. The endophenotype‐associated genes can be found in File **S3**  Supporting information  Click here for additional data file
Genes (9): CRACR2A CYP4A11 KYAT1 OSR1 PYGO2 RBKS SCD TBX21 ZNF580

Column: PUL2-13-e12191-s003.xlsx-Sheet1-Unnamed_394
Caption: their association with complicated COVID‐19 infection. The endophenotype‐associated genes can be found in File **S3**  Supporting information  Click here for additional data file
Genes (9): ANGPT2 BGLAP COL13A1 COL4A2 IL10RB JAK2 PAGR1 PSEN1 RHOBTB1

Column: PUL2-13-e12191-s003.xlsx-Sheet1-Unnamed_395
Caption: their association with complicated COVID‐19 infection. The endophenotype‐associated genes can be found in File **S3**  Supporting information  Click here for additional data file
Genes (9): CPB2 FBLN5 IKBKE IL19 KLF6 OVOL2 RLN1 TNFRSF25 TOM1

Column: PUL2-13-e12191-s003.xlsx-Sheet1-Unnamed_396
Caption: their association with complicated COVID‐19 infection. The endophenotype‐associated genes can be found in File **S3**  Supporting information  Click here for additional data file
Genes (9): CSF1 IL27 KLHL41 MB MBP PPARGC1B RPL27A TNFSF15 TOX

Column: PUL2-13-e12191-s003.xlsx-Sheet1-Unnamed_397
Caption: their association with complicated COVID‐19 infection. The endophenotype‐associated genes can be found in File **S3**  Supporting information  Click here for additional data file
Genes (9): CCR1 CSF2 FGG LY96 MFN2 MUC16 RRAS SPTA1 UCP1

Column: PUL2-13-e12191-s003.xlsx-Sheet1-Unnamed_398
Caption: their association with complicated COVID‐19 infection. The endophenotype‐associated genes can be found in File **S3**  Supporting information  Click here for additional data file
Genes (9): CLTC CSK DDAH2 FGB LMNA NR1H4 RAN SIRT3 STX2

Column: PUL2-13-e12191-s003.xlsx-Sheet1-Unnamed_399
Caption: their association with complicated COVID‐19 infection. The endophenotype‐associated genes can be found in File **S3**  Supporting information  Click here for additional data file
Genes (9): CCR6 CTLA4 FGA MAP4K4 PADI4 ROS1 SLC2A14 TSPAN1 UBQLN1

Column: PUL2-13-e12191-s003.xlsx-Sheet1-Unnamed_400
Caption: their association with complicated COVID‐19 infection. The endophenotype‐associated genes can be found in File **S3**  Supporting information  Click here for additional data file
Genes (9): ANGPT1 CCR7 CD59 CNPY3 KRT6A LY86 PLEKHA7 SLC6A8 TXNRD1

Column: PUL2-13-e12191-s003.xlsx-Sheet1-Unnamed_401
Caption: their association with complicated COVID‐19 infection. The endophenotype‐associated genes can be found in File **S3**  Supporting information  Click here for additional data file
Genes (9): ADH1B APOA2 ATP13A2 CST3 EGF GDF15 LZTS2 SOX4 WASF1

Column: PUL2-13-e12191-s003.xlsx-Sheet1-Unnamed_402
Caption: their association with complicated COVID‐19 infection. The endophenotype‐associated genes can be found in File **S3**  Supporting information  Click here for additional data file
Genes (9): ADRB1 CHD1L CNR1 CYP3A4 ENTPD1 LGALS1 PTPRN PTPRZ1 SV2C

Column: PUL2-13-e12191-s003.xlsx-Sheet1-Unnamed_403
Caption: their association with complicated COVID‐19 infection. The endophenotype‐associated genes can be found in File **S3**  Supporting information  Click here for additional data file
Genes (9): ADRA2B CD40 CYP3A5 GSTP1 HAMP IFNE JUN RHOA TCF7L1

Column: PUL2-13-e12191-s003.xlsx-Sheet1-Unnamed_404
Caption: their association with complicated COVID‐19 infection. The endophenotype‐associated genes can be found in File **S3**  Supporting information  Click here for additional data file
Genes (9): CD40LG CPS1 CYP11B2 KYNU LOXL3 LPL PRODH PRTN3 TGFBI

Column: PUL2-13-e12191-s003.xlsx-Sheet1-Unnamed_405
Caption: their association with complicated COVID‐19 infection. The endophenotype‐associated genes can be found in File **S3**  Supporting information  Click here for additional data file
Genes (9): CPT1A CSF1 LPO NFE2L3 NR1I2 NUDT2 SKI TLE1 TOLLIP

Column: PUL2-13-e12191-s003.xlsx-Sheet1-Unnamed_406
Caption: their association with complicated COVID‐19 infection. The endophenotype‐associated genes can be found in File **S3**  Supporting information  Click here for additional data file
Genes (9): CYP1A2 DNM2 FOXO4 LRP6 NCF4 NHERF1 OSR1 SFXN1 TNFRSF10B

Column: PUL2-13-e12191-s003.xlsx-Sheet1-Unnamed_407
Caption: their association with complicated COVID‐19 infection. The endophenotype‐associated genes can be found in File **S3**  Supporting information  Click here for additional data file
Genes (9): ACVRL1 CNR1 EFNB1 F3 LRP5 RAPGEF5 TNFRSF14 TRAF2 WDFY1

Column: PUL2-13-e12191-s003.xlsx-Sheet1-Unnamed_408
Caption: their association with complicated COVID‐19 infection. The endophenotype‐associated genes can be found in File **S3**  Supporting information  Click here for additional data file
Genes (9): ADGRB3 ADH1B AKT2 BLZF1 MECP2 NLRC5 TRAP1 TRIO XIAP

Column: PUL2-13-e12191-s003.xlsx-Sheet1-Unnamed_409
Caption: their association with complicated COVID‐19 infection. The endophenotype‐associated genes can be found in File **S3**  Supporting information  Click here for additional data file
Genes (9): AKT1 CAV1 GSTO2 JUP MEFV PEBP1 RETNLB RPL23 TSGA10

Column: PUL2-13-e12191-s003.xlsx-Sheet1-Unnamed_410
Caption: their association with complicated COVID‐19 infection. The endophenotype‐associated genes can be found in File **S3**  Supporting information  Click here for additional data file
Genes (9): ASPA CHUK ETS1 F2R NRP2 PRDX3 RPL5 TNFRSF10A TXNIP

Column: PUL2-13-e12191-s003.xlsx-Sheet1-Unnamed_411
Caption: their association with complicated COVID‐19 infection. The endophenotype‐associated genes can be found in File **S3**  Supporting information  Click here for additional data file
Genes (9): CHEK2 CLEC16A DISC1 GGH MSRA PRDX5 SLC44A2 TAT VEGFC

Column: PUL2-13-e12191-s003.xlsx-Sheet1-Unnamed_412
Caption: their association with complicated COVID‐19 infection. The endophenotype‐associated genes can be found in File **S3**  Supporting information  Click here for additional data file
Genes (9): B2M CYSLTR1 EVI5 IL17F MST1 PPIG PRDX6 TGFB2 VLDLR

Column: PUL2-13-e12191-s003.xlsx-Sheet1-Unnamed_413
Caption: their association with complicated COVID‐19 infection. The endophenotype‐associated genes can be found in File **S3**  Supporting information  Click here for additional data file
Genes (9): C19orf12 CTNNBIP1 HAP1 KARS1 MMP10 OSBPL1A TGFB3 TRAF3IP2 VWF

Column: PUL2-13-e12191-s003.xlsx-Sheet1-Unnamed_414
Caption: their association with complicated COVID‐19 infection. The endophenotype‐associated genes can be found in File **S3**  Supporting information  Click here for additional data file
Genes (9): F2RL3 IDO1 MMP11 MTHFS PRKRA SERPINB3 SPINK5 TM7SF2 WASF2

Column: PUL2-13-e12191-s003.xlsx-Sheet1-Unnamed_415
Caption: their association with complicated COVID‐19 infection. The endophenotype‐associated genes can be found in File **S3**  Supporting information  Click here for additional data file
Genes (9): BTK CDC25A CSRP3 MMP13 RUVBL2 SH2B3 SOCS3 TNFSF9 ZBTB1

Column: PUL2-13-e12191-s003.xlsx-Sheet1-Unnamed_416
Caption: their association with complicated COVID‐19 infection. The endophenotype‐associated genes can be found in File **S3**  Supporting information  Click here for additional data file
Genes (9): AASDHPPT APEX1 FGF2 LRRK2 MMP14 NAT8 NOD1 SLC52A2 TNIP1

Column: PUL2-13-e12191-s003.xlsx-Sheet1-Unnamed_417
Caption: their association with complicated COVID‐19 infection. The endophenotype‐associated genes can be found in File **S3**  Supporting information  Click here for additional data file
Genes (8): ABCF2 CEBPA CMA1 EGLN3 HIRA MMP15 PSMD6 SLC7A6

Column: PUL2-13-e12191-s003.xlsx-Sheet1-Unnamed_418
Caption: their association with complicated COVID‐19 infection. The endophenotype‐associated genes can be found in File **S3**  Supporting information  Click here for additional data file
Genes (8): ACAT2 CNR2 FOSL1 MASP2 MMP16 TBL1Y TWIST1 TXNIP

Column: PUL2-13-e12191-s003.xlsx-Sheet1-Unnamed_419
Caption: their association with complicated COVID‐19 infection. The endophenotype‐associated genes can be found in File **S3**  Supporting information  Click here for additional data file
Genes (8): ADAM8 AKAP1 CHRM2 FOSL2 MMP17 P2RX6 STXBP3 TRIM21

Column: PUL2-13-e12191-s003.xlsx-Sheet1-Unnamed_420
Caption: their association with complicated COVID‐19 infection. The endophenotype‐associated genes can be found in File **S3**  Supporting information  Click here for additional data file
Genes (8): ASF1B BCR COL1A1 ESRP2 FAM13A GALNT4 LGALS9 MUC7

Column: PUL2-13-e12191-s003.xlsx-Sheet1-Unnamed_421
Caption: their association with complicated COVID‐19 infection. The endophenotype‐associated genes can be found in File **S3**  Supporting information  Click here for additional data file
Genes (8): AZI2 BARD1 COL5A1 CSK MX1 NAT2 RPL9 SERPINH1

Column: PUL2-13-e12191-s003.xlsx-Sheet1-Unnamed_422
Caption: their association with complicated COVID‐19 infection. The endophenotype‐associated genes can be found in File **S3**  Supporting information  Click here for additional data file
Genes (8): ABCC3 BCS1L COL5A2 KLF4 MYH6 S100A8 SH2B3 UBB

Column: PUL2-13-e12191-s003.xlsx-Sheet1-Unnamed_423
Caption: their association with complicated COVID‐19 infection. The endophenotype‐associated genes can be found in File **S3**  Supporting information  Click here for additional data file
Genes (8): BOP1 CRHBP LTBP3 MUC5B NCF2 PNPT1 S100A9 TRIB1

Column: PUL2-13-e12191-s003.xlsx-Sheet1-Unnamed_424
Caption: their association with complicated COVID‐19 infection. The endophenotype‐associated genes can be found in File **S3**  Supporting information  Click here for additional data file
Genes (8): BID BRCA1 CALCA CCL24 CDKN1B MBTPS1 NCF4 TOPORS

Column: PUL2-13-e12191-s003.xlsx-Sheet1-Unnamed_425
Caption: their association with complicated COVID‐19 infection. The endophenotype‐associated genes can be found in File **S3**  Supporting information  Click here for additional data file
Genes (8): BMP10 BYSL KLF2 NFKBIA PPP1R3B RIPK1 SELPLG SNAP23

Column: PUL2-13-e12191-s003.xlsx-Sheet1-Unnamed_426
Caption: their association with complicated COVID‐19 infection. The endophenotype‐associated genes can be found in File **S3**  Supporting information  Click here for additional data file
Genes (8): ASRGL1 C1QBP CFDP1 LST1 NFKBIB P3H1 WNT5A YWHAZ

Column: PUL2-13-e12191-s003.xlsx-Sheet1-Unnamed_427
Caption: their association with complicated COVID‐19 infection. The endophenotype‐associated genes can be found in File **S3**  Supporting information  Click here for additional data file
Genes (8): ADISSP CASP5 GAREM1 INF2 MYO1C NFKBIE SCUBE1 TOMM40

Column: PUL2-13-e12191-s003.xlsx-Sheet1-Unnamed_428
Caption: their association with complicated COVID‐19 infection. The endophenotype‐associated genes can be found in File **S3**  Supporting information  Click here for additional data file
Genes (8): APOL1 BCAT1 CAD CD200 IGF1R NRAS PLA2G6 SERPINH1
